Source: Rummagene, which extracts columns of genes from supplementary tables. Genes are given as human symbols even where the study used another organism, and not in the table's order.

Genes (6): GAPDH, SOD2, GALR2, SOD1, GALR1, GALR3
Column: 41598_2024_Article_59581.nxml-Table_2-Gene

Paper: PMC11024183
